Source: Rummagene, which extracts columns of genes from supplementary tables. Genes are given as human symbols even where the study used another organism, and not in the table's order.

Genes (30): ANXA1, ANXA2, CALD1, CAV1, CCL5, CD44, COL1A1, COL1A2, COL3A1, COL4A2, CXCR4, ENPP1, FSTL1, FYN, GSN, IGF1, IGFBP7, LUM, MXRA5, MYH10, PECAM1, PKD2, PTCH1, PTPN13, SGCE, SPARC, THBS1, TIMP3, TPM1, VIM
Column: biomedicines-13-00840.nxml-Table_1-Betweenness

Genes (30): AEBP1, BGN, CD44, COL14A1, COL16A1, COL1A1, COL1A2, COL3A1, COL4A2, COL5A1, COL5A2, COL6A2, DCN, DPT, FBLN1, FMOD, FSTL1, IGF1, IGFBP3, IGFBP7, LUM, MFAP4, MGP, MXRA5, PECAM1, PLOD2, SPARC, THBS1, THBS2, TIMP3
Column: biomedicines-13-00840.nxml-Table_1-MCC

Genes (30): AEBP1, BGN, COL14A1, COL16A1, COL3A1, COL4A2, COL5A1, COL5A2, COL6A2, CTSK, DCN, DPT, FBLN1, FMOD, FSTL1, IGFBP3, IGFBP7, LUM, MFAP4, MGP, MXRA5, MYH10, PCOLCE2, PLOD2, S100A11, SPARC, THBS1, THBS2, TIMP3, VEGFC
Column: biomedicines-13-00840.nxml-Table_1-DMNC

Genes (30): BGN, CALD1, CAV1, CD44, COL14A1, COL16A1, COL1A1, COL1A2, COL3A1, COL4A2, COL5A1, COL5A2, COL6A2, DCN, ENG, FBLN1, FMOD, FSTL1, IGF1, IGFBP3, IGFBP7, LUM, MFAP4, MGP, PECAM1, SPARC, THBS1, THBS2, TIMP3, VIM
Column: biomedicines-13-00840.nxml-Table_1-EPC

Genes (29): ANXA1, ANXA2, BGN, CALD1, CAV1, CD44, COL16A1, COL1A1, COL1A2, COL3A1, COL4A2, COL5A1, COL5A2, COL6A2, DCN, ENG, FBLN1, FMOD, FSTL1, IGF1, IGFBP3, IGFBP7, LUM, PECAM1, SPARC, THBS1, THBS2, TIMP3, VIM
Column: biomedicines-13-00840.nxml-Table_1-Degree

Paper: PMC12024958
